Gene lists read by software from the paper's tables and supplementary files (Rummagene). Names were converted to human gene symbols, whatever the organism studied; row order is not kept.

Genes (155): ABCB1 ACCSL ADRA1B AGER AKAP12 ANKDD1A ASB9 ASTL BCAS3 BCL2L1 BMAL2 BMP1 BMP15 BSX BTBD9 BTG4 CA6 CABYR CASR CBR3 CCDC8 CHST12 CLDN6 CMTM2 COL2A1 CRTAM CSN1S1 CTRB1 DDX4 DEFB112 DLGAP1 DMRTC2 DNAI4 DPAGT1 ECHDC1 ECHDC2 EFS ENDOU EPM2AIP1 FBN2 FBXO43 FLVCR2 FSHR GABRP GAPT GIPC2 GLG1 GNAT3 GRIK3 GRM7 HDAC7 HDAC9 HDC HOXC4 HRH1 HTR1F HTRA3 IDH3A IFNE IGFBP6 IL23R ITGB6 ITIH5 KCND1 KRT25 KRT5 LACTBL1 LANCL3 LARP1B LIPN LMLN LRPPRC LRRC15 LYPD4 LZTS1 MC2R MC4R MCF2L MEFV MUSK MYH1 MYH13 MYO19 MYOZ3 NEMP1 NIPAL4 NLRP13 NLRP2 NLRP9 NOL4 NR2E3 NTRK2 NUDT6 ODAD2 OR52B2 OVCH1 PARD6G PATL2 PCBP3 PCDH18 PDHA2 PLAAT3 PLSCR3 PPP1CA PTN PTTG1 RAB25 RAB34 RAB3GAP2 RHCG ROS1 RPE65 RPGRIP1 RTL5 SCN8A SERPINA6 SHISAL2A SIX6 SLC17A6 SLC17A7 SLC1A6 SLC35A1 SLC35G2 SLC39A1 SLC7A11 SLC7A3 SPDYC SPO11 SPSB1 SRGAP3 ST8SIA3 TBX15 TCF23 TCP1 TECTA TFAP2B TFAP2D THBS2 TIMCC TMEM176A TMEM61 TNFSF9 TNIP3 TRAPPC8 TSC22D2 TTC23L UTP6 VTCN1 VWA5A WDPCP WEE2 WNT4 ZFHX4 ZNF37A ZNF771
Column: 1471-2164-14-904-S5.xlsx-Feuil1-GENE_SYMBOL
Caption: compartment and both MT and the other compartment transcriptomes. In this way, we identified **5**  Additional file 5Compartment specific gene analysis  Click here for file

Genes (13): AMHR2 GATA2 GJA1 GJA4 IGF1 IGF1R INSL3 JAG1 KIT KITLG MAEL PARVA PIK3R3
Column: 1471-2164-14-904.nxml--Gene
Caption: (iii) compartment-specifically expressed genes (17 genes: 8 oocyte-specific genes and 9 GC-specific genes; Table **3**)  Validation of gene expression specificityHUGO gene nameWEE2MUSKSPO11GAPTMCF2LST8SIA3TNIP3GABRPIFNETCF23TLL2EFSWINT4ITIH5HTRIFTMEM167ADEFB112

Genes (15): DEFB112 EFS GABRP GAPT IFNE ITIH5 MCF2L MUSK SPO11 ST8SIA3 TCF23 TLL2 TMEM167A TNIP3 WEE2
Column: 1471-2164-14-904.nxml--Unnamed_0

Genes (90): ACOX1 AGT AHR ANGPT2 APP AR ARHGAP21 BDNF BMP2 BMP7 BRD2 BSG CAT CCN2 CDH11 COL18A1 CREB1 DKK1 EDN1 EDNRA EGF EGR1 EPHB4 EPO ESR1 ETS1 F2R FASN FBN1 FGF10 FGF2 FGF4 FGFR2 FSHR GDF2 GLI1 HGF HIF1A IFNA16 IFNA2 IFNAR2 IGF1 IGFBP2 IL13 IL1A IL1B IL2 IL3 IL5 IL6 INHBA INSR IRS1 KITLG LEP LIF MAP3K1 MAPK11 MET MIF MITF MYC NEDD9 NFE2L2 NFIA NOBOX NOX4 NR0B2 NRG1 PDGFC PIK3R1 PRKCB PRKCI PRL PRNP RXRA SASH1 SKIL SREBF1 SREBF2 TGFB1 TGFB2 TGFB3 TLR3 TLR4 TNFSF11 TP53 VEGFA WNT1 WNT3A
Column: 1471-2164-14-904-S9.xlsx-Feuil1-Unnamed_1
Caption: level in preantral oocytes and was predicted to increase gene expression of BMP15, DNMT1, GDF**9**  Additional file 9Upstream regulator analysis  Click here for file

Genes (27): AMHR2 DEFB112 EFS GAPT GATA2 GJA1 GJA4 IFNE IGF1 INSL3 ITIH5 JAG1 KIT KITLG MAEL MCF2L PARVA PIK3R3 SPEF2 SPO11 ST8SIA3 TCF23 TLL2 TMEM167A TNIP3 WEE2 WNT4
Column: 1471-2164-14-904-S10.xlsx-Feuil1-Unnamed_2
Caption: Gene primers were designed from RNA-seq sequences (Additional file **10**)  Additional file 10Primer sequences for real-time PCR  Click here for file

Genes (38): AMH AMHR2 AURKA AURKB AURKC BMP15 BMP4 BMP7 BOLL CCN4 DAZL DDX4 FBXW7 FBXW8 FGF2 FGF7 FIGLA FOXL2 FSHR FST GATA4 GDF9 GJA1 GJA4 INHA KIT KITLG MAEL NLRP13 NLRP14 NLRP5 NLRP9 NOBOX OOSP1 SOHLH1 SOHLH2 WEE2 WNT4
Column: 1471-2164-14-904-S4.xlsx-Feuil1-Unnamed_2
Caption: expression of 36 of them was confirmed by the RNA-seq statistical analysis (Additional file **4**)  Additional file 4Gene expression of known genes. *: pval < 0.05; **: pval <0.01; ***: pval < 0.005  Click here for file

Genes (46): ARNT CREB1 DAXX E2F4 EED EGR1 ETS1 EZH2 FHL2 FIGLA FLI1 FOS GATA4 GATA6 GLI1 GLI3 GTF2I HIF1A HOXC6 ID1 ID2 ISL1 MEF2A MEF2D MITF MSX1 MYC NFE2L2 NFIA NFYB NOBOX NOTCH1 NOTCH3 ONECUT2 PAX6 PCGF2 RBCK1 SIX5 SKIL SMAD4 SNAI2 SOX9 SREBF1 SREBF2 TCF7L2 WT1
Column: 1471-2164-14-904-S8.xlsx-Feuil1-Upstream_Regulator
Caption: this DEG: 47 GC regulators and 9 oocyte regulators (pval < 0.05: Additional file **8**)  Additional file 8Transcriptional regulators. Ingenuity identified the cascade of upstream transcriptional regulators that explain the observed changes in gene expression in our data set. Pval is based on a significant overlap between genes in our data set and known target regulated and transcriptional regulators. The activator z-score infers the activation state to the transcriptional regulator. Without identified bias, this z-score can always be used as an independent test to select downstream regulators. Bias means activation z-score and pval must be used to select downstream regulators. The fold change column lists FC in the data set: fold change =1 corresponds to a differential expression between compartments (>2); fold change ≠ 1 refers to the differential fold change during follicular development  Click here for file

Paper: PMC3890531
